Paper: PMC13551058
Gene lists read by software from the paper's tables and supplementary files (Rummagene). Names were converted to human gene symbols, whatever the organism studied; row order is not kept.

Column: AGE-57-0-s001.xlsx-Sheet1-Unnamed_7
Genes (173): NR2F2, ATRNL1, TRIML1, IGFBP3, IQSEC1, ICE1, FBXW7, YES1, OXR1, CWF19L2, TP53BP2, TRANK1, BTBD3, ATP7B, SLC16A3, ZNF804B, CDH11, NTNG2, DNAH5, ATP1A1, GRIP1, IGSF11, HMCN1, EHHADH, BRINP3, NXPH1, KCNJ2, FAM3C, IQCM, SUDS3, COMMD1, CHD9, SPATA17, FMNL2, CHD1L, ELAPOR1, XPNPEP1, PKDCC, CENPW, POU1F1, EPB41L4A, SGCD, BMP2, KAT6B, SYNE2, SNX9, SNX29, NR1I2, GPCPD1, OSBPL8, MVB12B, PLCXD2, PLXDC2, PDGFD, CYP11A1, MCPH1, MAN1A2, RUNX2, LIMS2, CCER1, CARMIL1, RYR3, RAB2B, MSRA, AVPR1B, GABRA1, SLC30A10, BAHCC1, SCAMP2, ADAMTS2, CD2BP2, RGS8, CDH9, ZC3H15, FBXL17, TBC1D23, PRELID2, MAP2K6, DLG2, LHPP, SDK2, PPP2R5C, ADRA2A, EYA1, TMEM217, GABRB3, SLC35F2, ADIPOR2, STAB2, CD44, ATP13A5, CSNK1G3, TMEM192, KCNH5, RPL10L, DSEL, ITPK1, ASXL3, CWC27, NUBPL, DENND2B, FBXO42, MVB12A, PCDH17, EFNA5, TECRL, PCDH10, RFC3, LRFN5, RCC2, TIGIT, POC5, BBX, TMEM161B, GCC1, KRT14, ZNF366, RAPGEF2, SLC5A12, GLRX3, PPFIA2, IQGAP2, PRR16, FNDC1, COL6A3, STARD13, MYOF, CTTNBP2NL, AGXT2, TEX14, WNT7A, TLL1, LANCL1, CDH2, GRK3, NLRP14, GRB10, BTNL9, GPR85, ZNF521, AJAP1, RAPH1, SLITRK1, KLF3, MFAP5, GOLIM4, TFPI, SLC38A4, TRIB2, DLGAP2, SOX5, LARGE1, RPRD2, CDH12, SPON1, MAP3K5, PCDH9, LMBRD1, DAB1, GNAO1, BDKRB2, PHYKPL, FAT4, BCAS3, UVRAG, DLC1, TBL1XR1, PBX1, XXYLT1, CAST, FBN2, ADGRB3, AFF3

Column: AGE-57-0-s003.xlsx-Sheet1-Unnamed_9
Genes (35): RIPPLY3, DSEL, PCDH17, PHLPP1, AHI1, TBC1D5, LARP4, CRISP1, ZWINT, DPYD, ZNF804A, DDX18, MGAT4C, FSTL4, BLTP3A, POLD3, EXT1, LMX1B, CACNB2, NSUN2, BIRC6, NCAM1, SAMD3, DCAF6, SLC71A2, FRMD6, PITPNB, TFAP4, DYNC2H1, NKAIN3, CDIN1, MDH1, IQCM, SULF2, MAP4
